Source: Rummagene, which extracts columns of genes from supplementary tables. Genes are given as human symbols even where the study used another organism, and not in the table's order.

Genes (5): ATP5PF, F2, F3, F5, F7
Column: srep39761.nxml--Sample
Caption: obtained, designated as F1-F7, were analysed separately by MALDI-TOF MS and 1H NMR spectroscopy (**Table 1**)  Linkage composition of the fractions (F1-F7) yielded by size-exclusion chromatography on Biogel P2 of the product mixture obtained from the incubation of 0.6% (w v−1) amylose V with 25 μg ml−1 of L. fermentum NCC 2970 GtfB(α1 → 4)F1F2F3F4F5F6F7

Paper: PMC5216370
